Gene lists read by software from the paper's tables and supplementary files (Rummagene). Names were converted to human gene symbols, whatever the organism studied; row order is not kept.

Genes (10): ATP5PF F9 F3 F7 F2 F10 F11 F8 F5 F12
Column: main.nxml--Formula_code; main.nxml--Formulation_Code
Caption: coat and double coat blends and the test excipients were directly compressed into tablets. **Table 3**  Physical evaluation of ODTs prepared from 12% Eudragit L100 coated pellets and double coated pellets of 12% Eudragit L100 and 5% Eudragit E 100 (mean ± SD)12% Eudragit L 100 coated pelletsF1F2F3F4F5F6Doubled coated pellets*F7F8F9F10F11F12

Paper: PMC6438907
